Source: Rummagene, which extracts columns of genes from supplementary tables. Genes are given as human symbols even where the study used another organism, and not in the table's order.

Genes (33): ADAMTS2, ADGRG6, AKT1, ALDOA, ARL17B, C3orf70, CDKN2A, DTX2, ERBB2, FBXW7, FCGR3B, FGFR3, IDH1, KRAS, LEPROTL1, LMTK1, LNX1, MAPKAPK2, MB21D2, NFE2L2, NTRK2, PCDH15, PIK3CA, PLEKHS1, PTPRN2, RAD51B, SLC14A2, TBC1D12, TERT, TP53, TRAPPC9, TUSC3, ZNF143
Column: 41467_2021_21891_MOESM2_ESM.xlsx-Figure_5-Unnamed_9

Paper: PMC7952602
